Gene lists read by software from the paper's tables and supplementary files (Rummagene). Names were converted to human gene symbols, whatever the organism studied; row order is not kept.

Genes (30): AMFR ATP6V0D1 ATF6B BCAP31 ATXN3 ANKS4B ARFGAP1 APAF1 BCL2 ANKZF1 AGR2 BAX BFAR ACADVL ATF6 ATP2A2 ATF4 ADD1 ATP2A1 BOK AUP1 ASNS BCL2L11 BAK1 AIFM1 ATF3 BCL2L1 ATG10 BBC3 ALOX15
Column: AJI-93-e70092-s001.docx-1-ERGs

Genes (30): CEBPB CALR CASP4 CDK5RAP3 CREB3 CREB3L3 DCTN1 CXXC1 DDRGK1 DNAJB12 DNAJB11 CHAC1 CCL2 CLU COPS5 DNAJB14 DERL1 CAV1 CREB3L2 DDIT3 CTH CCND1 DERL2 DAB2IP CCDC47 CFTR DERL3 CREB3L1 CREB3L4 BRSK2
Column: AJI-93-e70092-s001.docx-1-ERGs_1

Genes (30): EDEM2 ERLIN2 EIF2AK3 DNAJC10 EDEM3 FBXO6 EIF2AK4 ERP27 ERN1 ERN2 EEF2 EIF2B5 ERP44 EP300 ERP29 EXTL3 ERLEC1 FAF2 DNAJB2 EXTL2 FCGR2B EIF2S1 FBXO2 ERLIN1 EXTL1 EIF2AK2 DNAJB9 EDEM1 FGF21 DNAJC3
Column: AJI-93-e70092-s001.docx-1-ERGs_2

Genes (30): LMNA GOSR2 GSK3B MANF FKBP14 FOXRED2 HDGF FICD HYOU1 HSPA1A HM13 JUN GRINA KLHDC3 GSK3A GET4 HSPA5 GORASP2 LRRK2 JKAMP GFPT1 MAN1B1 MAGEA3 FLOT1 ITPR1 HSPA13 IGFBP1 HSP90B1 KDELR3 HERPUD1
Column: AJI-93-e70092-s001.docx-1-ERGs_3

Genes (30): NCK2 PIK3R1 PARK7 PDIA3 PPP1R15A PPP2CB PIK3R2 OS9 PDIA2 MAP3K5 PDIA6 PML NFE2L2 PARP16 P4HB OPA1 PDX1 NRBF2 PREB MBTPS1 MBTPS2 NFE2L1 NCK1 PDIA5 PLA2G6 POMT2 PPP1R15B PDIA4 PMAIP1 NPLOC4
Column: AJI-93-e70092-s001.docx-1-ERGs_4

Genes (30): RNF185 RNF121 RASGRF1 SEL1L SDF2L1 PSMC6 SRPRB PTPN1 RHBDD1 SEC61B SESN2 SGTB RNF5 SERP1 RASGRF2 SCAMP5 SIRT1 SRPX SGTA RNF183 SEC31A SERP2 PTPN2 SEC16A SDF2 RNFT1 RNF186 SHC1 SERINC3 RNF139
Column: AJI-93-e70092-s001.docx-1-ERGs_5

Genes (30): TNFRSF10B TRAF2 TRIM25 TMBIM6 TMEM33 TATDN2 TP53 TMCO1 SSR1 TRIB3 TPP1 TTC23L TRIM13 STT3B SVIP SULT1A3 THBS1 TARDBP TMTC3 TMEM117 TMX1 TMEM67 THBS4 SYVN1 TBL2 TOR1A TMUB1 STUB1 STC2 TLN1
Column: AJI-93-e70092-s001.docx-1-ERGs_6

Genes (30): UBXN4 UBQLN2 UBQLN1 UBE2J1 UBXN6 UGGT1 USP13 WFS1 UBXN8 WIPI1 UBE2J2 UFC1 USP25 YOD1 UBXN1 UBAC2 UBE2K UBE2G2 TXNDC12 UFM1 UGGT2 USP19 UBE4A VAPB VCP UBA5 UBE4B USP14 XBP1 YIF1A
Column: AJI-93-e70092-s001.docx-1-ERGs_7

Genes (9): PDIA4 HSP90B1 XBP1 MANF HERPUD1 DNAJC3 HSPA5 PDIA3 PDIA6
Column: AJI-93-e70092-s001.docx-5-Gene_Symbol

Genes (8): HERPUD1 PDIA3 HSPA5 PDIA6 HSP90B1 PDIA4 XBP1 DNAJC3
Column: AJI-93-e70092-s001.docx-6-mRNA

Genes (8): HSPA5 MANF HERPUD1 PDIA4 DNAJC3 XBP1 PDIA6 HSP90B1
Column: AJI-93-e70092-s001.docx-7-mRNA

Genes (44): FOS FOSL1 CEBPA VDR CREB1 REST ATF4 SMARCC1 USF2 SMARCA4 NR3C1 USF1 SMC3 STAG1 ESR1 EGR1 GABPA STAT3 RAD21 MNT BHLHE40 SMARCB1 EP300 ETS1 ERG POLR2A CEBPB MYC ELF1 NRF1 FOSL2 TCF3 RUNX1 HOXB13 MAX CTCF YY1 SPI1 AR JUN FOXA2 FOXA1 JUND TBP
Column: AJI-93-e70092-s001.docx-7-Transcription_factor

Paper: PMC12079719
